Paper: PMC10245570 (part 5 of 5)
Source: Rummagene, which extracts columns of genes from supplementary tables. Genes are given as human symbols even where the study used another organism, and not in the table's order.

Column: media-2.xlsx-ORF8_RNA_vs_Scr_24H-Gene
Caption: and thus was comprised of proteins with a t-test statistic of >2.78 (Figure 2A, **Supplementary Table 2**)
Genes (2007): SARNP, SLC35E1, TPM3, RPL11, YIPF5, LTF, TF, NAP1L4, YWHAH, PCK2, APMAP, SCGB1D2, SRSF5, HSPA4, PREP, RPL29, RPIA, MAT2A, CASP14, CKM, ENAH, TALDO1, CWC15, HDAC6, SUPT16H, SMC4, KLK7, RRM2, PHPT1, SSR1, ANXA11, UMPS, NDUFA11, FIP1L1, LIN28B, CST1, PLS3, PIR, PPIA, EXOSC10, CORO7, ZYX, SEC24D, PRPF8, DHRS7, HMGB1, LMAN2, POTEE, FN1, ATL2, PTPN11, TGM5, LPP, MOGS, RAB3GAP1, HNRNPUL2, RSU1, IDH3A, SNRPB2, RPS27, PDPR, WDR1, TOMM34, CANX, H2BC18, MGST2, EIF2S2, ANXA5, MT-CO2, ARIH1, SERPINA12, G3BP1, PSMC1, PIK3CG, ATP1B3, KPNB1, HSPBP1, NLE1, PURB, IDH2, TIMM13, ZNF638, MSI2, PDIA3, MCCC1, CFAP73, CMAS, PAFAH1B1, PPP2R1A, TECR, ARPC2, ALDH3A2, RPS9, PRPS1, ALB, SART3, CTPS1, ACAA1, PCM1, SKIC8, EWSR1, CSK, ATP2A2, TRIP10, KRT23, SUB1, ACACA, NSUN2, VPS4A, TRIM26, ARPC1A, SF3A1, RAC1, CDA, SEC24C, PPIG, KRT34, KRT6B, NIPSNAP1, MPO, SERPINB2, ACP1, PRPF19, KRT84, SERBP1, BKGD, KRT4, CYB5R3, RPN2, POLR2B, NUTF2, EIF2A, EIF6, VKORC1, PALLD, TAGLN2, EPPK1, ARL1, SORBS3, DLAT, NEU2, TMEM43, RPS28, S100A9, LSM4, PRRC2B, DYNC1LI1, LCN1, G3BP2, KEAP1, ATG3, VCL, APEH, KRT36, HP1BP3, GMPS, DHX16, LGALSL, PRDX6, CSRP1, NUP107, MAST4, CORO1C, CIP2A, RPL5, USP9X, VAPA, HM13, YWHAB, RPS20, ECH1, EFTUD2, HAL, PDLIM7, RPL36AL, SF3B2, SHFL, DYNC1LI2, PCBP2, DUSP3, CTSH, GSTP1, PSMB7, ECI1, ACSF2, ARF6, DDX5, ALDH2, FASTKD2, C8orf33, LASP1, UNC45A, ANXA2, SMC1A, TGM1, PPIB, ATP13A1, ACTB, EIF2D, PDIA6, PDIA4, MYH14, FASTKD4, PUM2, RPS26, EIF2S1, RPS29, HSPB1, BLVRA, SSR3, TRA2B, APRT, EI24, GTF2I, ARG2, PHGDH, CRMP1, S100A8, LSM1, IGF2BP1, PFDN1, NUDC, ATP6V1A, SEPTIN9, RBM47, PAICS, EDF1, NXF1, NCAPH, CYCS, SUCLG1, PUF60, USP24, LYPLA1, IQGAP1, TM9SF3, GFM1, FBL, SEMG2, ME1, SFXN1, SOD2, APOB, OSBP, PDCD6IP, AIMP2, BLMH, EEF2, ENO3, DDX39A, ACADVL, HDGF, RDX, CTTN, RHOA, TPP2, SELENOI, ADIPOQ, NPR2, MPDU1, CACYBP, ADAR, ATP2B1, EIF4A2, TXNL1, TRA2A, SLC16A1, PKP2, TRIM25, UBXN4, RPA1, DIP2B, PTDSS1, ZC3H7B, TCN1, S100P, SLC35B2, WDR12, LAP3, GIGYF1, ALAD, H1-0, SRC, MAPK1, NUP205, ACADM, DHX29, TPRG1, CYB561D2, EIF5, WDR35, PHOX2B, POM121, CAND1, STOML2, EIF4A1, SEC61B, LETM1, DLD, TUT7, GPNMB, FDFT1, ST13, DNAJA1, ILF3, YTHDC2, XPOT, TUBB6, EHD1, KPNA2, FABP5, NEDD8, DUSP9, CDC37, PYCR2, SNX9, NUBPL, FCGBP, H1-5, FUS, GLUD1, RSL1D1, ATIC, S100A16, PURA, MT-ATP6, PGK1, RCN2, PDCD6, CBX5, CRYAB, HADHB, NEDD4L, TSLIG3A, TUBB3, PRPF40A, PSAT1, SLPI, TWF1, VPS35, PIP, NPC2, PMM2, ALOX12B, YARS1, SEPTIN10, CST6, TGM2, ATP5F1C, ETFA, CLPX, SHROOM4, PLOD1, GIGYF2, API5, IARS2, UCHL1, BPIFA1, FAF2, CDK5RAP3, SMG1, LSM14B, HINT1, HGS, LPCAT3, TRMT112, STAU2, CCT8, MYL6, TUBA1C, DRG1, CKB, ARHGDIA, UQCR10, RBM12B, CCT2, CFL1, CAD, MCRIP1, PSMB3, NAGK, CLIC1, SNRPB, PDCD11, FLII, SAP18, BCAS2, MYO6, CHORDC1, EIF4E, P4HB, TYMP, CNOT12, DCP1B, TNPO3, PFKM, AKR1C1, LUC7L2, TNPO1, ACTR1A, PPA1, HNRNPA2B1, CP, HNMT, KIAA1586, PSAPL1, MCM5, TUBB2A, SDR9C7, RBM6, YWHAQ, MYH10, DBN1, SMG6, OLA1, VAT1, AKR1C3, KRT80, CDH2, NHERF1, EVX2, HMGN1, ERO1A, UBE2N, RCE1, PPP1R12A, TMED10, LDHA, TIMM44, MAP1B, DDX3X, LONP1, PLAA, DAD1, EIF3G, BPNT1, IMPA2, TMED7, VDAC3, NHLRC2, PRDX1, FAHD1, SNRPD1, CEP170, KRT33A, ATP12A, CCT7, ATP6V0D1, PHLDB2, ANXA6, USO1, SPTBN1, ADGRG4, NRAP, LYZ, SF1, PRMT1, NOLC1, AK1, TOPBP1, COMT, CAMK2D, CPNE3, CORO1B, GNB2, KIF13B, LRRC40, H4C1, SNTB1, MBNL1, ZNF326, SNX2, PSMD8, GSPT1, PSMC2, KRT5, PGAM1, HUWE1, RAB3D, PRB3, CBX3, RANGAP1, MTREX, ANXA3, RCC1, CASK, SERPINA1, CAPZA2, STRN3, RPL23, ARCN1, AMY1A, VPS36, MEX3A, HSP90AA1, AGFG1, CCNB1, SMARCC1, GK, TUBA4A, PRSS1, ZNFX1, SON, CS, IARS1, LMO7, NUFIP2, NUDT21, EPB41L2, GTPBP1, TRANK1, EEF1A1, DDX1, TUBB4B, PRDX4, LAMC1, CSTF2, GBF1, KTN1, KRT82, MYO1B, UFM1, PSMA3, TMED5, RUVBL2, PABPC1L2A, MBOAT7, SAFB, NIN, FXR2, PA2G4, KRT24, ATP1A1, PRRC2A, PMPCB, HNRNPH2, MED14, BCLAF1, AP2A1, PSPC1, RPS6KA3, DDX46, EIF4H, HNRNPAB, HSPA8, ZCCHC3, TSLIG3B, MCCC2, KIF2C, LDHC, DOCK8, PNPT1, YWHAG, AARSD1, LSM12, SUPV3L1, TUBB8B, TKT, TM9SF2, ATP5MG, SHTN1, ASCC3, PYGL, YWHAE, IGF2BP2, ADSS2, NADK2, AKAP8L, NDUFA8, RPL36A, SSBP1, RPL4, FKBP3, COPB2, SERPINB12, LDHB, TUBB, RPL6, DERL2, AHSA1, PPP1R3A, TOMM40, CATSPERD, RPL21, SPRR2A, SRSF10, ZNF207, LBR, KRT3, SAR1A, SEC13, RPS12, G6PD, MCTS1, VBP1, GC, SLC39A14, TPM4, AGO2, MTDH, FNDC3A, GBA1, U2AF2, SEC16A, OSTC, SMN1, LAMA1, ALOX15B, SERPINH1, DECR1, UACA, ATP5ME, TPT1, KRT10, TMED2, RPL23A, ADD1, DSC3, RPL7A, PCNA, GLB1, PICALM, AHCYL2, TBCB, SACK1H, ELOVL1, BSG, DCP1A, SYNCRIP, RPL8, TPR, CIT, AP3D1, TRIM71, GDI1, PSMC5, JAGN1, VTN, LSG1, WDR77, BAG2, ABCF1, FGA, TXNDC17, FEN1, AHNAK, CNBP, RNASE7, SMS, XRN2, HEPHL1, BCAP31, CLASP2, STMN1, PHB2, GEMIN4, DPYSL2, LSM7, STEAP4, HECTD1, RPS27A, HACD3, PKM, USP39, LSM14A, OAS3, POLDIP2, PYGB, AIP, HSD17B4, RAB8A, ELAVL1, KHDRBS1, PRKDC, CERS2, ALDOA, STAM, GRPEL1, EEF1E1, TXN, RPS10, EIF3M, PDHA1, NEDD4, RPL28, TSFM, GRSF1, GLO1, FARSB, ACTN3, PARP1, GSN, NCAPD2, ELP3, RPLP0, FAM120A, LCP1, GORASP2, PDCD10, OAT, TCHH, CDK2, SLC7A5, UBAP2L, SNRPA1, IL36G, SNRNP200, PPP1CA, MTHFD1, YARS2, KHSRP, HMGA1, SEC11A, HMGN2, NQO1, RARS1, NLRX1, EIF3I, BTF3, PRKAR2A, NCKAP5L, FKBP1A, PPFIA4, UBE2M, HACL2, ELP1, PKP1, HLA-DRA, MAL2, KIF21A, WNT1, EPS15L1, NOP56, OSBPL8, PDLIM1, FLNA, GOLT1B, ACTR3, HDLBP, BUB3, SRP9, HNRNPD, GSDMA, KRT72, POF1B, KRT15, FXR1, KARS1, SUCLA2, KRT6A, ARHGEF40, TTC34, TJP1, ZG16B, ACTN2, GDPD3, BRPF1, MRPL40, SRPRA, KRT1, NDUFB5, KRT40, A1CF, RC3H2, AP1S1, ERAP1, ATP6V1B2, HSPA5, KRT85, SRSF3, SERPINB1, XRCC5, HIGD1A, CARS1, EFL1, TMEM33, STX7, PRDX2, AKR1C2, AP2B1, SSB, POLDIP3, S100A10, MTPN, CCAR2, PLA2G4E, STOM, NCOA5, AIFM1, RPS11, CARHSP1, RAN, MACROH2A1, H1-3, XPO1, KNG1, SCGB2A1, QKI, FABP1, CNOT2, HYOU1, GRHPR, CKAP5, PDE4DIP, ADH5, NDRG2, FERMT2, TREX2, SRPRB, ACTC1, EIF3B, QARS1, JUP, DHCR24, CDK1, YOD1, ATL3, VDAC2, NOB1, TMEM263, RPL9, TARDBP, DMRT1, RPS25, EMG1, GAPVD1, NCKAP1, LSM2, STAU1, ARPC5, PRXL2A, MAP3K7, CSTB, PRP4K, SLC3A2, SSRP1, ROCK2, RBM8A, KRT7, KRT83, COASY, DBNL, TMSB10, MRPL16, AKR1A1, TRIM28, CTSG, TCAF1, SMC2, GSR, RBMXL2, H1-10, AK2, MT-ND4, ALDH9A1, SPRR2F, TXNDC5, RPL19, MACF1, RNMT, TRIM56, SCGB1D1, NUP160, LACRT, FLNC, ALDH7A1, CLIP1, GNB1, CNOT9, DDB1, H1-4, CAMSAP3, CAST, HINT2, PIK3R4, PRPH, SRRT, KRT17, HNRNPK, LSM3, RAB1A, RNF214, NDUFS1, USP10, PSMB2, STAM2, PPIF, RANBP2, MYH9, ARHGAP5, DKC1, RPS17, C1QBP, ERP29, SF3A3, DIAPH1, KNTC1, PDAP1, SPRR2D, CALCOCO2, CDC5L, HADHA, NUP93, H1-1, SFPQ, KRT75, SUGP2, COX4I1, HDAC2, DDX42, RPL35A, CYGB, LGALS3, RPLP1, KRT35, RAB13, ACP3, PUM1, STRAP, SPECC1L, GNL3, TOP3B, GFPT1, SAMM50, DLST, WNK1, MPST, EIF3D, EIF4G3, HSPA6, TMEM205, EIF3A, SF3B4, AGPS, GOT2, CRELD2, GRK2, PQBP1, MCM7, SKIC2, INPP1, TXN2, COX5B, SNRPE, RPS13, CSNK1A1, MMS19, NUP35, NCCRP1, ZW10, UBQLN1, ARHGAP35, PREB, NMT1, SOAT1, OPRPN, PCMT1, PAFAH1B2, PPIH, TCERG1, SEC61A1, H2AC21, PPP6C, YWHAZ, PSMF1, CCDC86, CCT6A, EPHX3, SEPTIN7, COX5A, EGLN1, SCYL1, TBK1, UQCRC1, ADSL, DIS3, GMFB, DEK, NFXL1, LAMB4, GLRX3, MYBBP1A, ACIN1, TMEM214, RBM39, AGT, CDV3, PSMA7, APPL1, SERPINB5, DYNLRB1, ARPC1B, M6PR, STS, PRMT3, TPI1, IPO7, XYLB, VCP, CPOX, PITPNB, MARF1, MYDGF, TMEM147, TDRD3, EIF2S3, TXNRD1, UBAP2, PPHLN1, CNOT3, DEGS1, UBR4, EIF3E, EEF1B2, RAB32, KRT13, SESN2, UBQLN2, ETFB, RPSA, SEC22B, MAP1S, RHOC, MDH2, NUP210, DARS1, RPS24, COPS3, MAP3K20, KLC2, TOM1, PGM1, TCP1, PSMA1, PNP, RBMX, RPL3, DNAJB11, PRPF3, EXOC1, ANP32E, EIF4B, PELO, DHX57, KRT25, PSMD1, EIF5A, PPFIBP2, NFKB1, GOT1, UBA1, CTSC, CSTA, DNAJC7, FKBP11, CSDE1, PSMD13, PSMG1, SRSF6, HNRNPL, SLC67A1, CDHR3, SAFB2, PMVK, RAB5C, ACSL3, CAPN1, CRKL, CCDC158, RPL15, ZC3H15, IDI1, MCM6, PLD3, IPO5, CORO1A, MT-ND5, HBS1L, CPA4, ANKRD28, PARP9, TRIM29, BPIFB1, KRT76, ECPAS, DCTN2, CCT5, HSPH1, MYH6, RAB2A, RPLP2, VSIG8, PCBP1, HLA-A, COPG1, EVPL, SFN, SLC25A11, ATP6V1H, SERPINA9, KRT31, CYP51A1, ZC3H18, EDC3, SRP72, TANGO6, KRT79, IGF2BP3, HNRNPH3, SUGT1, PRRC2C, RUVBL1, RPS7, SOD1, CCDC124, CDH16, S100A7, RPS15, ALDH1A1, TBL2, TOP2A, KLHDC8A, TFCP2, COPZ1, AHCYL1, VPS26A, RPS19, FUBP1, OTUD4, CAT, LSM6, FGG, MAGEB2, KRT8, PHB1, PLEC, NAMPT, DSG2, FAU, ATXN2L, PSMA6, ITGAV, DMBT1, RPS15A, ALOXE3, FUBP3, MANF, GLS, PLCG1, ETF1, COG2, PEG10, CCS, SLC25A10, HNRNPR, LSM5, AMPD2, PSMD2, NACA, ACTN4, PTBP3, AGL, SRSF4, SCD, KRT19, EIF4ENIF1, CPSF7, NPEPPS, ACAT2, SLTM, PSMD6, EBNA1BP2, HSPD1, HNRNPC, XPNPEP1, MLEC, COL1A1, THRAP3, TTF2, CTSA, EIF2AK2, MYH1, TMEM167A, ACTG1, DCD, OTUB1, PSMB4, XRN1, TES, CKMT1A, SEPTIN11, TLN1, PABPN1, GNG12, RPS5, CAP2, UBXN1, CAGE1, KRT9, HTT, KDM2A, AP3B1, RACK1, KRT16, HNRNPU, ADISSP, TAX1BP1, SACM1L, PEBP1, DPP3, CCDC47, PTPN23, PSMD3, NFX1, MOV10, SEC31A, ARG1, KRT28, ZC3HAV1, ERC1, UQCRC2, PSMA4, RAB8B, CTNNB1, MSMO1, ERLIN2, ANKHD1, EIF3J, NNT, UBE2V1, NDUFA13, TDRD15, HMOX1, SCCPDH, DYNC1I2, AHSG, SYAP1, SYPL1, WARS1, NUCB2, LY6G6C, LIMS1, TMOD3, RAB14, CARM1, CTSV, DCTN3, H3C1, AARS1, RAB10, RO60, NONO, DCTN1, RPL12, DUSP14, AP1B1, ABHD10, RHBDD2, ACTR2, MARS1, CRABP2, ATP6V1E1, ANXA1, CALML3, EIF3H, TXLNG, TOLLIP, ATXN2, TFG, GSPT2, GDI2, RTCB, KRT77, NUGGC, EBP, RPL14, SPCS2, LGALS7, RPL13A, ISL1, RPAP3, LMNB1, TMED9, TIA1, PIGU, KRT81, HAT1, CENPV, PARP14, NAP1L1, TWNK, NOP2, RAD50, C1orf122, AIMP1, LUC7L, URB1, SBSN, HMGCS1, TAF15, AFG3L2, PRPSAP2, CTPS2, EXOSC3, ACAD9, SF3B3, HBA1, DNAJB1, ACP7, ACOT9, APOD, RPL22, SLC25A6, DHCR7, MATR3, TM9SF1, ZC3H7A, PSMB5, SNW1, EPRS1, SMG7, HEXB, RAB7A, HRNR, SLC75A1, LRPPRC, HNRNPA1L2, RPL27A, CPSF3, CNPY2, CTNND1, NDUFV2, FADS1, NIT2, CLIP2, MIF, YTHDF3, JCHAIN, USP5, INF2, KRT14, RPS4X, SLC25A3, TBCA, RPS8, SERPINB4, KRT27, NSFL1C, ABCE1, PSMD12, DSG1, MYL11, SEH1L, YBX3, PRPF38A, RPS16, MKRN2, EEF1G, COL6A3, VIRMA, FOCAD, VAPB, SF3B6, SNRNP70, DDRGK1, S100A11, SARS1, ELOF1, ARPC4, SORD, SPTBN2, UGDH, ELMOD2, FLNB, MAOB, PIN1, ERP44, GOLGB1, KNDC1, NME2, PRKACA, YTHDF2, HBB, SLC37A4, ACTA1, ATP5PO, RALY, SQSTM1, CNDP2, RPL17, EIF4G2, CTSD, RPS18, SNRPC, COPA, ACTBL2, CCT3, ENO1, RANBP1, UPF3B, DOCK7, TRIP4, RPN1, PFN1, GCN1, GPD2, RTN4, TGM3, RPL18A, SPATS2L, ALKBH8, SLC1A5, ECM1, SEC23A, ACSS3, NUP155, RBM25, TJP2, NSF, CPS1, ABCF2, PAWR, COL1A2, CPNE1, RAB24, U2SURP, SERPINA3, PRKRA, ACSL4, UPF2, SYMPK, ACOX1, YIF1A, PATL1, SART1, CLINT1, ACAA2, CST4, YLPM1, FLG2, LUC7L3, NUP214, DNAJC13, CGN, RPL10, PRSS3, DERL1, SEC24A, PC, CNOT1, SLC2A1, A2M, RAB3B, RABGAP1L, AAAS, ALYREF, OSBPL9, AKAP13, GGH, ALDH1B1, NME1, RBMS1, HARS1, CBR1, PRKD3, SNX5, PACSIN2, ACTN1, RBM3, DTYMK, FLG, SF3B1, MRPS17, LRRC59, ILF2, CST3, TPP1, ARFGAP2, TUFM, CHCHD3, ATP5F1A, LRRFIP2, ERH, PGD, PCCB, ISOC1, CLU, CRISP3, NUP85, KPRP, TRUB1, ANXA7, TMPO, IQGAP2, GYS1, PSMB6, KRT6C, IL36RN, TMEM39A, SEC23B, EZR, RPS3, MCM3, NPM1, FASN, RAB21, LRCH3, PTCD3, NUCLEOLIN, MYO18A, ATP5F1B, CEP131, DNAJA3, PCCA, IGF2R, MIA3, RTRAF, TFRC, IMPDH2, U2AF1L4, PPP1CC, HELZ, UBE2K, AHCY, TMEM109, HSD17B10, PIGR, VTA1, TMED4, SNX1, SRSF1, DNM1L, GART, LMAN1, CAPG, TMEM115, PTPN1, CLUH, SUMO2, RBM14, NCEH1, PDHB, PDCD5, SGCE, FSCN1, S100A2, ACLY, CLTA, ARHGEF1, CLTC, AP1M1, PLA2G4B, DHX9, KRT2, BLOC1S2, SMG8, TOP1, VASP, TPD52L2, UPF1, VKORC1L1, PPFIA1, KIF5C, H1-2, EML4, DMKN, FDPS, FADS2, SPTLC1, SNRPF, CRYZ, DAZAP1, CD2AP, TMEM165, SF3A2, PFKL, LARS1, VWA8, MTTP, RBM12, VIL1, METAP2, NCAPG, YBX1, RDH11, PSMB1, TPM2, TMX1, NEK9, FGB, GANAB, RDH12, VDAC1, SPCS3, DHX36, PNMA3, A2ML1, ROCK1, RAB6A, MUC5B, THOC2, PRR4, RFT1, KPLCE, DTD1, ACAT1, HSD17B12, DYNLL1, CRB1, ARF4, EIF5B, CALR, PRKAR1A, GSS, ELMO2, VAC14, ACADSB, AGR2, SRSF2, CENPE, SCFD1, HNRNPA1, PON2, ZC3HAV1L, RPL38, PGAM4, RNH1, XRCC6, KPNA3, MCM4, MVK, APEX1, WTAP, NASP, LRRC15, EIF3L, DDX21, WBP11, CDC42, GPI, PIK3R2, ALDH1A3, PSMD14, FARSA, PSMC4, MAP4, CROCC2, FNDC3B, KRT71, GLOD4, CHERP, TMPPE, C3, PFDN2, SRSF7, HPX, EIF3K, DTX3L, PMPCA, KIF2A, KRT86, EDC4, KRT18, SPATS2, DDX23, PRMT5, MAPRE1, PSMD10, RPS14, FMR1, QPCT, GOLGA4, AP1G1, NOP58, KIF1C, MT-ND1, ANXA4, PLIN2, METAP1, DDX17, PTGR1, CTNNA1, SRI, S100A14, VPS4B, SRSF11, PSMD11, HSP90B1, SNRPD3, KIF5B, ASPRV1, PZP, GNL1, TIAL1, HSDL2, RRBP1, NAPA, DYNC1H1, PCYOX1, COPB1, HELZ2, SERPINB7, RRM1, DNMT1, STT3B, EIF4G1, MAGOH, EIF1AX, NPLOC4, NARS1, STAT1, HNRNPF, DDOST, LCLAT1, PSMD5, STT3A, CNN2, APOA1, RBM4, SLC25A5, THOC6, NUP133, SH3RF3, RAB43, CAPZB, AFDN, SKIC3, PAIP1, ATP5PB, LARP4B, USP14, IDH1, CHMP4B, TMX2, HSPE1, ATAD3A, HSP90AB1, ZNF598, DERPC, SCAMP3, DDX39B, CYC1, LAMP1, G6PC3, FKBP4, EIF2B4, TPD52, PAK4, SPTAN1, CAPZA1, CALD1, PDLIM5, RPL37A, HNRNPH1, SEPTIN2, IPO4, SPRR1B, PKN2, NDC1, PLBD1, RAB1B, RCC2, GIPC1, CKAP4, DNAJA2, RPL30, ABCD3, RPS3A, AGMAT, SERPINB3, FKBP8, CAP1, ECHS1, RPL10A, CAPRIN1, AP3M1, EEF1D, UFL1, LORICRIN, CSE1L, SND1, SURF4, YIF1B, IMMT, DSP, SASS6, CIAPIN1, SEC14L1, RPL13, SHMT2, SLC16A3, GSTO1, GALK1, RPS23, SNU13, KRT33B, PTPRA, RBBP4, ASAH1, GGCT, MED19, CSTF3, ATXN10, LNPK, SELENBP1, ESYT1, PAK2, FH, COPE, TST, MTHFD1L, SEMG1, CALML5, LARP1, NDUFS3, PTBP1, LHFPL2, EIF3F, HCFC1, POR, PPP1CB, GLUL, PSMA2, RPL26, LCN2, PSMC6, CPNE2, VARS1, SLAIN2, POM121L2, PNN, SH3GL1, NSDHL, HNRNPUL1, SNRPA, TOP3A, TRMT10C, TMEM106B, LTA4H, RASAL3, ALDH18A1, SHMT1, DSTN, TUBAL3, LRRC47, RPL18, B2M, CPSF6, CMPK1, KRT73, CAPN7, RPS6, MGST1, IDE, EIF4A3, DBI, RPL35, GDA, NCBP1, RPL32, RPL7, AKAP1, ATP6V0A1, PRDX5, CTSB, KRT78, RPS21, DNM2, TCOF1, ELOVL5, ASNS, SRP14, ESD, SNRPD2, SRSF9, AGO1, HNRNPA3, RAB18, ARHGAP1, MTAP, ASPH, ACOT7, RNPS1, DDX20, LARP4, PKP3, DSC1, CIRBP, GEMIN5, PSMA5, DHX15, ATP5MF, BZW1, SRRM2, BZW2, RPL24, EIF1, PTGES3, DHX30, RPS2, HNRNPA0, UAP1L1, VPS13C, BOLA3, HMGB2, TXLNA, HP, GBE1, CDSN, COX7A2, RPL27, NUDT5, CREG1, PABPC1, DCXR, MTCH2, CPNE9, GRWD1, IST1, HNRNPM, SRRM1, TNS3, UTRN, MSI1, RBM26, TLN2, NPM3, PRDX3, KLK10, TRAM1, TTLL12, EXOC8, LIN7C, KRT39, RPL31, STIP1, CFAP99, PRPF6, ANXA8L1, EEA1, GLG1, ARAF, SETD3, DDX6, NIBAN2, GM2A, IMPA1, HNRNPDL, TFAM, SLC25A13, MADD, PARK7, ACO2, PSAP, SMC3, ZMPSTE24, ARPC3, AFAP1L1, LMNA, PPIL3, MDH1, KRT74, EPS8L2, TRAP1, PUS1, PABPC4, MCM2, GARS1, HACD2, AGMO, CELF1, YTHDF1, SRP68, RBBP7, PLEKHA5, MYH2, DCP2, ABCF3, AIG1, GAPDH, EIF3C, OSBPL11, IVL, TM9SF4, COG3, UBE2L3, CNN3, AZGP1, FBLL1, MYH4, UBE2O, DHH, SSR4, PSMC3, SCGB2A2, RPS27L, CKAP2, AARS2, HSD17B11, KRT32, CCT4, PYCR1, SLIRP, SEC63, HSPA9, EGFR, OXSR1
